Source: Rummagene, which extracts columns of genes from supplementary tables. Genes are given as human symbols even where the study used another organism, and not in the table's order.

Genes (7): CCL2 FGF2 IL6 LTBP2 MMP3 TIMP1 TNFAIP6
Column: main.nxml--Analyte; mmc1.docx-1-Change_in_analyte; mmc1.docx-4-Unnamed_0
Caption: were from MSD (Rockville, MD, USA). Enzyme-linked immunosorbent assays (ELISAs) were from commercial providers (**Table I**)  Assay characteristics of panel of 10 candidate markers(%)Activin AMCP-1FGF-2IL-6IL-8LTBP2MMP3TGFβ-1TIMP-1TSG-6

Paper: PMC7054834
